Gene lists read by software from the paper's tables and supplementary files (Rummagene). Names were converted to human gene symbols, whatever the organism studied; row order is not kept.

Genes (5): ROS1, KRAS, EGFR, ERBB2, RET
Column: pone.0290939.s011.xlsx-Data-non-ALK_driver_found

Paper: PMC11290658
